Paper: PMC4462018
Gene lists read by software from the paper's tables and supplementary files (Rummagene). Names were converted to human gene symbols, whatever the organism studied; row order is not kept.

Column: srep11250-s1.doc-0-geneList
Caption: Supplementary Information
Genes (86): ABCC10 ACBD3 ACIN1 AHSA1 ANAPC1 ANKFY1 ARHGEF25 ASAP3 C1S CASP8AP2 CATSPERG CCDC30 CCDC88A CFB COL11A2 CREBBP DNAH7 DNAJC18 DYNC1H1 EBF1 EFNA5 EMC1 EXOSC10 FAM114A1 FAM90A1 FCGBP FGF23 FLG FLT3 GLIPR1L2 GPLD1 GPRIN2 GRM7 H2AC17 HERC2 HIRIP3 HNRNPCL1 HSD3B7 IP6K3 IZUMO1 KANK1 KCNJ12 KCTD15 KMT2C LAMC1 LIMCH1 LRRC49 LTBP1 LYST MECOM MST1R MUC16 MYO1F MYO5A NBEAL2 NPHP1 OR8B2 OR8D2 PABPC1 PALLD PARP4 PDE4DIP PDPR PGM2 PKDREJ PNISR PRNP PTPRZ1 RBBP4 RBM17 SERINC2 SLC4A5 SMC4 SNAP91 SNAPC2 SNRK SNX27 SPATA31F1 TOPAZ1 TSHZ3 TTLL5 WDCP WDR87 YWHAB ZNF106 ZRANB1
